Paper: PMC7980218
Source: Rummagene, which extracts columns of genes from supplementary tables. Genes are given as human symbols even where the study used another organism, and not in the table's order.

Column: SCT3-10-582-s008.docx-0-Target
Caption: antibody was omitted. All antibodies used in the present work are listed in Table **S6**  Table S6 A. List showing the primary antibodies that were used in the present work. B. List with the secondary antibodies used in the present work. C. List with the nuclear dyes used in the present work  Click here for additional data file
Genes (7): CX3CR1, CD40, TMEM119, THY1, PECAM1, PTPRC, CD33

Column: SCT3-10-582-s004.docx-0-Genes
Caption: The sorted cells expressed the typical microglial progenitor gene expression profile (Figure 1G; Table **S1**)  Table S1 Comparative tables showing the % of immunoreactive cells for classical microglia markers in low passage cultures. 1. Table displaying the targeted genes used for the single cell gene analysis. Gene expression by the single cells is denoted by an X. Genes are listed in the same order as listed in Figure 1. In green: genes associated to microglia development; in blue: consensus microglia genes; in yellow: genes associated to maturation; in orange: genes specific to microglia involved neurodegenerative and psychiatric disorders. 2. A. Table showing the calculated area for nuclei as pixelsÚ2 denoting the small and big nuclei present in stroma cultures across the different BM media at 3 and 5 weeks (n=2 donors). B. Table presenting the % of the small cells reactive to CD11b and Iba1 within the small Iba1+ cells compartment and within the total number of cells showed per condition and timepoint under the different BM media (n=2 donors). C. Table presenting the % of the small nuclei immune‐reactive to Iba1 and TMEM119 within the small Iba1+ cell compartment under the different BM conditions (n=2 donors). D. Table showing the % of the small nuclei reactive to Iba1 and CX3CR1 within the population of the small Iba1+ cells under the different BM conditions (n=2 donors). E. Table showing the % of the small cells not reactive to HLA‐DR within the TMEM119 small cells under the different BM conditions (n=2 donors). All data presented as MEAN ± S.E.M. BM: basal or expansion medium (serum‐containing); BM+NT: basal medium supplemented with neurotrophins; BM+CK: basal medium supplemented with cytokines  Click here for additional data file
Genes (11): ENTPD1, GPR34, ID2, RUNX1, IRF8, IRF4, TMEM119, SPI1, BATF3, KLF4, MYB

Column: SCT3-10-582-s004.docx-0-Genes_1
Genes (11): TGFB1, SLC7A8, PROS1, GAS6, OLFML3, TGFBR1, C1QA, P2RY12, BHLHE41, CABLES1, PPARD

Column: SCT3-10-582-s004.docx-0-Genes_2
Genes (8): AIF1, CSF1R, ADGRG1, ITGAM, ITGB2, APOE, ADORA3, BIN1

Column: SCT3-10-582-s004.docx-0-Genes_3
Genes (6): MTHFR, SLC6A3, TREM2, DRD4, HEXB, CD33
